Source: Rummagene, which extracts columns of genes from supplementary tables. Genes are given as human symbols even where the study used another organism, and not in the table's order.

Genes (1679): A4GALT A4GNT AANAT AARSD1 ABCA13 ABCB4 ABHD18 ABHD2 ABTB2 ABTB3 ACKR4 ACOT6 ACP5 ACRV1 ACSBG2 ACSF2 ACTA1 ACVR2A ACVR2B ACVRL1 ADAM28 ADAMTS19 ADAMTS5 ADAMTSL2 ADCY4 ADGRA3 ADGRG1 ADM ADNP2 ADORA2A ADPGK ADSS1 AGAP1 AGAP3 AGBL3 AGMO AGO4 AGPAT4 AHRR AIRE AK7 AKAP11 AKAP14 AKAP3 AKAP8L AKR1B15 AKT3 ALDOA ALG10B ALKBH6 ALMS1 ALOX12B ALPK3 AMH AMN1 AMPD2 AMPD3 AMY2B ANGPT2 ANGPTL2 ANGPTL7 ANKH ANKIB1 ANKK1 ANKRD10 ANKRD13D ANKRD26 ANKRD33 ANKRD39 ANKRD50 ANKRD55 ANKRD60 ANKS1B ANKS4B ANKZF1 ANO7 AOC2 AOC3 APAF1 APBA2 APCDD1 APCDD1L APOBEC3G APOBR ARC ARFGEF3 ARHGAP25 ARHGAP32 ARHGAP4 ARHGAP44 ARHGEF19 ARHGEF3 ARID2 ARID4B ARL10 ARL17A ARL4C ARL5B ARMC2 ARMH1 ARNT ARRDC2 ASB3 ASCL2 ASGR1 ATF7IP ATG7 ATG9A ATM ATP2A3 ATP2B1 ATP6V0C ATP7A ATP8B3 AURKC AXDND1 B3GNT7 BAALC BAZ1A BAZ2B BCHE BCL11A BCL11B BCL2L10 BCL2L11 BCL3 BCL6 BCL6B BCO2 BCOR BDKRB1 BEGAIN BICC1 BIN3 BMF BMP2 BMP4 BMP7 BMP8B BNIP2 BPI BRAF BRD8 BRWD3 BSCL2 BST2 BTAF1 BTBD3 BTBD8 BTG2 C11orf87 C15orf62 C18orf32 C18orf54 C19orf18 C1QL1 C1QL4 C1QTNF1 C1QTNF4 C1orf162 C1orf52 C1orf56 C20orf144 C20orf96 C2orf72 C3AR1 C4B CA12 CA14 CA5B CA7 CA9 CABLES1 CABLES2 CABP1 CACNA1F CACNA1H CACNA2D4 CACNB3 CACNG7 CACNG8 CADM4 CALCOCO1 CALML4 CAMK4 CAMSAP3 CAPRIN2 CAPZB CARD19 CARD8 CARNS1 CASP1 CASP10 CASTOR2 CATSPERB CATSPERD CATSPERE CBFB CBX2 CCDC14 CCDC146 CCDC17 CCDC170 CCDC177 CCDC191 CCDC74A CCDC88B CCL3 CCL4L2 CCNE1 CCNI CCNJ CCNJL CCP110 CD101 CD37 CD38 CD4 CD40 CD7 CD74 CD79A CD83 CDC14A CDC42BPG CDH5 CDK14 CDK17 CDK19 CDK9 CDKL4 CDKL5 CDKN1B CDKN1C CDON CDRT4 CDS1 CDX1 CEBPD CELF4 CELF5 CENPP CEP135 CEP152 CEP43 CEP68 CEP76 CEP95 CEP97 CERK CERS4 CETP CFAP20DC CFAP210 CFAP276 CFAP298 CFAP44 CFAP54 CFAP58 CFAP97D1 CFAP99 CFB CFP CGB8 CGGBP1 CHD1 CHD4 CHD5 CHD9 CHIT1 CHMP4B CHRM4 CHST1 CHSY1 CISH CKLF CKM CKMT2 CLCNKA CLDN18 CLDN6 CLDND2 CLEC18A CLEC18B CLEC18C CLEC2D CLK3 CLMN CLN3 CLRN3 CLSTN2 CLVS2 CMIP CMPK2 CMTM2 CNBD2 CNGB1 CNIH2 CNTLN COL10A1 COL11A2 COL22A1 COL23A1 COL24A1 COL27A1 COL2A1 COL7A1 COL9A2 COX6B2 COXFA4L2 CPEB4 CPLANE1 CPLX1 CPN2 CPO CPXM2 CRIP3 CRKL CROCC2 CRTAC1 CRTC2 CRYBA2 CRYBB1 CSF1R CSF3 CSKMT CSNK2B CSPG5 CTDP1 CTRB2 CTSB CTSF CTSS CTXN1 CTXND1 CUL3 CUX2 CXCL6 CYP17A1 CYP1A1 CYP24A1 CYP2E1 CYTIP CYTL1 DAND5 DAPK2 DAW1 DAZL DCAF7 DCDC2 DCP1A DCST1 DCSTAMP DCUN1D2 DDI2 DDR1 DDX47 DDX60 DDX60L DENND4C DGAT1 DGCR6 DGKD DGKH DHH DHRS2 DHX36 DIO1 DIP2C DIPK2A DKKL1 DLG3 DLGAP3 DLK1 DMBT1 DNAAF11 DNAJB5 DNAJB7 DNAJC22 DNHD1 DNM3 DOCK2 DOK7 DPP4 DPYSL2 DPYSL4 DRC2 DSG4 DST DYNC2I1 DYNLT2 DYNLT4 DZANK1 E2F7 EAF1 EBF4 EBLN2 EDDM13 EDNRA EEF1A2 EEF1AKMT3 EFCAB8 EFHC2 EFNA2 EFNA4 EGR1 EGR3 EHF EID3 EIF2AK2 ELANE ELF3 ELK4 ELMOD1 ELOVL3 ELOVL7 EMSY EN1 ENDOU ENO2 ENO4 ENPP5 ENPP6 EPC2 EPOP EPPIN EPYC ERCC4 EREG ERICH1 ERICH3 ERICH6B ERMN ERO1B ERV3-1 ESAM ESPN ESRP2 ESYT3 ETNK2 ETS2 ETV1 ETV3 EVI5 EXD1 EXOC3L2 EXOC8 F13A1 F2RL3 F3 FAAH FAM117B FAM135A FAM151A FAM161A FAM171A2 FAM178B FAM217A FAM227A FAM237B FANCC FANCM FANK1 FBH1 FBLN7 FBXL13 FBXL20 FBXO34 FBXO39 FCER1G FCGRT FCHSD2 FERD3L FGF1 FGF11 FGF23 FHDC1 FHIT FIBCD1 FLT1 FLT4 FLVCR2 FMR1 FNDC11 FNDC7 FNIP1 FOXD4L1 FOXF1 FOXF2 FOXO3 FOXO4 FOXO6 FOXP1 FOXQ1 FPGT-TNNI3K FRAT2 FREY1 FRMD4B FSCN3 FSIP2 FTCD FUOM FUT4 FXYD2 FXYD6 FYB1 FZD1 FZD6 GAB1 GAB2 GABBR2 GABRB2 GABRB3 GABRE GABRR2 GAD1 GAL GAL3ST1 GAL3ST3 GAL3ST4 GALC GALNT17 GALNT18 GARIN5B GARNL3 GCHFR GCK GCOM1 GDF7 GDPD1 GFRA2 GGA2 GGT1 GIMAP8 GIPC3 GJB7 GLI3 GLIS3 GLP2R GLT1D1 GLYATL1 GM2A GNA15 GNAI1 GNAS GNG2 GNG4 GNG8 GNMT GNRHR GOLGA8A GPATCH2L GPC2 GPD1 GPER1 GPR146 GPR155 GPR156 GPR157 GPR160 GPR161 GPR61 GPR84 GPRASP1 GPRIN3 GPSM2 GPSM3 GRAMD1C GREM2 GRIA4 GRIK1 GRIN2A GRIN2B GRIP2 GRK3 GRTP1 GSDMB GSTM2 GTF2A1 GTF2IRD2 GVQW3 GYG2 GYPC GZF1 H1-0 H1-10 H2BC26 H4C12 HAL HAO1 HAP1 HAPSTR1 HAUS7 HDAC4 HDAC9 HECA HELB HEPACAM HEPHL1 HERC5 HES7 HGFAC HIF3A HIP1 HIPK1 HIVEP2 HLA-G HOMER3 HOXA2 HOXA3 HOXA5 HOXA6 HOXA9 HOXD11 HOXD3 HOXD9 HR HRH2 HS2ST1 HS3ST2 HSD11B1L HSD11B2 HSPA2 HSPB2 HSPB7 HSPBAP1 HTR7 HTRA1 HYAL1 HYCC2 ICAM5 ICOSLG IDO1 IFI6 IFIH1 IFIT1 IFNAR2 IGIP IGLON5 IGSF10 IGSF22 IGSF6 IGSF9B IL10 IL10RA IL10RB IL17RB IL17RD IL19 IL1A IL1B IL1R1 IL24 IL2RB IL33 IL3RA IL4I1 INAFM1 ING1 INHA INPP4B INPP5F INSYN2B IPMK IQUB IRAK2 IRAK3 IREB2 IRF2BP2 IRF2BPL IRF4 IRF5 IRF6 IRF7 IRF9 ISG20 ISM2 ISYNA1 ITGA1 ITGA2 ITGB4 ITGB8 ITM2C ITPR1 ITPRIP JAG2 JAM2 JAM3 JARID2 JMJD1C JPH4 KANSL1L KATNAL1 KCNAB3 KCNC1 KCNC3 KCNJ14 KCNK5 KCNN3 KCNQ1 KCNS1 KCTD14 KDM2A KDM4B KDM5A KDM5B KDM6B KDM7A KDR KDSR KIAA1549 KIF21B KIF5A KIRREL2 KISS1R KLB KLF17 KLF3 KLHDC9 KLHL11 KLHL14 KLHL15 KLHL24 KLHL28 KLHL3 KLHL34 KLHL38 KLK14 KMT5B KNDC1 KRABD5 KRT33B KSR1 L1CAM LACC1 LAMB1 LAMC3 LANCL3 LAPTM5 LARP4 LCP2 LDHAL6A LEMD1 LEP LGALS9 LGI4 LGR5 LHFPL4 LHX2 LIMS4 LIN37 LINGO3 LMBR1 LMLN LNP1 LNX2 LPCAT2 LRAT LRCH2 LRFN5 LRP1B LRP2 LRP4 LRRC10B LRRC17 LRRC23 LRRC37B LRRC43 LRRC4B LRRC58 LRRC66 LRRC71 LRRC73 LRRC74B LRRC8A LRRIQ3 LRRIQ4 LRTM3 LTBP3 LVRN LY6E LY6G5C LY75 LYG1 LYPD3 LYSMD4 MACROD2 MACROH2A1 MADD MAFB MAGIX MAK MALT1 MAN2B1 MAOB MAP2K1 MAP3K21 MAP3K9 MAPK13 MAPK15 MAPKAPK2 MARCKSL1 MARF1 MAST1 MATN1 MATN4 MCHR1 MCM4 MCM8 MCTP2 MED13 MED9 MEF2A MEF2C MEFV MEGF10 MEI1 MEIG1 MEMO1 MEST MEX3A MEX3C MEX3D MGA MGAT3 MIB1 MINPP1 MISFA MMD MMP10 MMP12 MMP3 MMP9 MOB3B MPP2 MPZL2 MROH7 MROH9 MSL1 MST1R MT1X MTBP MTERF2 MTERF4 MTMR7 MTMR9 MTR MTRFR MTUS2 MTX3 MUC5B MX1 MX2 MXI1 MYBPC2 MYCL MYL3 MYO15A MYO16 MYO1H MYO5B MYO7A MYOT MYRF MYSM1 MYT1 MYZAP N4BP2 N4BP2L1 N4BP2L2 NAA30 NAALAD2 NAALADL1 NAB2 NAIP NASP NAT16 NAXD NBEAL1 NCALD NCK2 NCOA3 NCOA5 NDNF NDRG2 NELL1 NEXMIF NFATC4 NFE2L3 NFIL3 NFKBIA NFKBIZ NFXL1 NFYA NHEJ1 NHS NINJ1 NINL NIPBL NKD1 NKD2 NKPD1 NKX3-2 NLGN3 NNAT NOD2 NOL4L NOS2 NOTCH4 NOTUM NPC1L1 NPFFR2 NPIPB15 NPIPB9 NPR1 NR1I2 NR2F1 NR4A2 NR4A3 NRP2 NSD3 NSG2 NSUN7 NUFIP2 NUP50 NUTM2E NXF1 NXPE2 NYNRIN OAS1 OAS2 OASL OAZ2 OBSCN OBSL1 ODAD1 ODAD4 ODAPH ODF2L OGT ONECUT1 OPRD1 OR2AG2 OR2H2 OR5K2 OR9Q1 OSCAR OSMR OTOF OTUD1 OTULIN OVCH1 OVGP1 OXR1 P2RY1 P2RY8 PABPC4L PAK3 PALMD PAM PANK2 PANK4 PANX1 PANX3 PARD6G PARP14 PASK PAX6 PBX1 PBX4 PCDH12 PCDHA3 PCDHA5 PCDHGA8 PCF11 PCGF3 PCK1 PCNX4 PDE2A PDE4A PDE6G PDIA2 PDXDC1 PDZD4 PDZD7 PECAM1 PEG3 PELI1 PELI3 PER1 PET100 PEX6 PFKFB3 PFKFB4 PFKL PGA3 PGAM2 PGCKA1 PGF PHACTR1 PHAF1 PHC3 PHF10 PHF13 PHF20L1 PHF21A PHF24 PHOSPHO1 PHOX2A PIAS2 PIAS4 PIK3R5 PIPOX PITX3 PKD1L3 PLA2G10 PLAAT1 PLAC8 PLAUR PLB1 PLCG2 PLCH1 PLCH2 PLEKHA1 PLEKHA4 PLEKHA6 PLEKHO1 PLEKHS1 PLGLB2 PLOD1 PLP1 PLPP2 PLPP5 PLPP7 PLPPR3 PLXNC1 PMAIP1 PMEL PMEPA1 PNCK PNMA3 PNPLA1 PNRC1 POC1B-GALNT4 POFUT4 POLA2 POLI POLN POU2AF1 POU2F1 POU2F3 POU4F3 POU5F1 PP2D1 PPARD PPFIA3 PPFIA4 PPFIBP2 PPM1D PPP1R1C PPP2R2D PPP2R5B PPP3CA PRDM10 PRDM12 PRDM15 PRDM2 PRG4 PRICKLE2 PROB1 PROC PROX1 PROZ PRSS27 PRSS36 PRTG PRTN3 PSD3 PSMG4 PSPN PTOV1 PTPN3 PTPN5 PTPN9 PTPRH PTPRN PTPRN2 PTPRU PUM1 PURA PUS7 PYGM PYGO1 QKI QSER1 RAB11FIP4 RAB17 RAB22A RAB40A RAB41 RAB43 RAB4B RAB5A RAB6A RABGAP1 RABL2A RADX RALGAPA2 RAMP2 RANBP9 RAPGEF4 RARB RARG RASA4 RASAL3 RASD1 RASGEF1C RBFOX3 RBM12B RBM14-RBM4 RBM20 RBM25 RBM41 RBM5 RBM6 RBMX RBPMS2 RC3H1 RC3H2 REC114 REEP6 REL RELB RELT REM1 REV1 RFPL1 RFPL3 RFX3 RFX7 RGL3 RGPD2 RGPD5 RGS14 RGS16 RGS3 RGS9 RGS9BP RHBDD2 RHBDL3 RHCG RHD RHOBTB3 RIBC1 RIC1 RIC3 RIGI RIMBP2 RIMBP3 RIMS2 RIN2 RIPK3 RIPPLY1 RIPPLY2 RNASE4 RNF103 RNF112 RNF122 RNF128 RNF144A RNF145 RNF168 RNF175 RNF212 RNF214 RNF227 RNF24 RNF32 RNF39 RNF43 RNF44 ROCK2 ROPN1L RP1L1 RPP21 RPS6KA1 RPS6KA3 RPS6KA5 RSAD2 RSBN1 RSF1 RSPO4 RTKN RUNDC1 RUNX3 RXFP4 RYR1 SALL1 SALL2 SAMD8 SANBR SAP30L SARDH SATB1 SAV1 SAXO4 SBNO1 SCAF11 SCARB2 SCARF1 SCIN SCML2 SCN4B SCN5A SCRT1 SDCBP2 SDE2 SDK1 SEC14L1 SEC14L4 SEC24A SECTM1 SELENBP1 SEMA4A SEMA4C SEMA6A SEMA6C SENP5 SEPTIN3 SEPTIN4 SEPTIN6 SERPINA5 SERPINB2 SETBP1 SETX SEZ6L2 SFRP1 SGCA SGIP1 SH2B2 SH2D2A SH3BP5 SH3PXD2B SHC3 SHF SHOX2 SHPRH SHROOM2 SIDT1 SINHCAF SIRPB1 SIRT1 SIX4 SKAP2 SLAMF8 SLC10A4 SLC11A2 SLC12A2 SLC12A7 SLC13A3 SLC13A5 SLC16A10 SLC16A11 SLC16A3 SLC16A6 SLC22A17 SLC22A23 SLC25A10 SLC25A26 SLC25A37 SLC25A41 SLC26A5 SLC26A6 SLC29A3 SLC29A4 SLC2A10 SLC2A13 SLC2A4 SLC2A5 SLC34A3 SLC37A2 SLC38A3 SLC44A5 SLC45A3 SLC5A9 SLC6A12 SLC6A16 SLC6A4 SLC6A6 SLC6A8 SLC7A2 SLCO4A1 SLF2 SLFN12L SLITRK4 SLTM SMAD4 SMAD9 SMC1B SMC5 SMIM1 SMIM10L2A SMIM3 SMIM32 SMN2 SMPD2 SMYD4 SNAP25 SNAP91 SNED1 SNRNP48 SNTB1 SNURF SNX20 SNX9 SOBP SOCS1 SOCS4 SOS1 SOWAHC SOX30 SOX4 SOX5 SOX9 SP110 SP4 SP7 SP9 SPACA6 SPAG4 SPATA12 SPATA13 SPDEF SPDYE1 SPDYE5 SPICE1 SPINDOC SPINT1 SPMIP1 SPMIP6 SPOCK1 SPOPL SPRING1 SPRTN SPRY1 SPRY3 SPRY4 SPTY2D1 SRCIN1 SRGAP2B SRSF11 SS18L1 SSTR2 ST18 ST20-MTHFS ST3GAL4 ST3GAL5 ST6GAL1 STAC2 STAG3 STAR STARD3 STEAP2 STKLD1 STON1 STRIP2 STRN STXBP2 SUPT4H1 SUSD3 SUV39H2 SYCE1L SYCP2 SYCP2L SYNJ2 SYNPO SYT13 SYT17 SYTL4 TAB3 TAF7L TAGAP TAL2 TARS3 TAS2R20 TAS2R3 TAS2R31 TBC1D10C TBC1D3L TBC1D9B TBX1 TBX18 TBX19 TBX2 TBX5 TC2N TCAF1 TCF7L1 TCP11 TCP11L2 TCTN2 TDRD9 TDRP TEAD2 TEKT2 TEKT3 TENT5C TET2 TEX38 TEX52 TFAP2E TFDP2 TFR2 TG TGFA TGFB1 TGFB2 TGIF1 THEM5 THEMIS2 TIA1 TIGD3 TINCR TLCD4 TLE1 TLL1 TLR2 TLR9 TM9SF3 TMC4 TMCO2 TMEM132A TMEM134 TMEM139 TMEM140 TMEM145 TMEM151B TMEM170A TMEM185A TMEM225B TMEM240 TMEM269 TMEM65 TMEM67 TMEM74B TMEM87B TMEM91 TMF1 TMSB15B TNFAIP2 TNFRSF10C TNFRSF13C TNFRSF18 TNFRSF1B TNFRSF21 TNFSF11 TNFSF13B TNIP1 TNKS2 TNS4 TNXB TOGARAM2 TOP3B TP53AIP1 TP53BP2 TP73 TPBGL TPPP TRAF2 TRAF3IP2 TRAF4 TRIB2 TRIL TRIM36 TRIM38 TRIM72 TRIM73 TRIM9 TRIP10 TRMT9B TRMU TRO TRPC1 TRPS1 TSHR TSPAN12 TSPAN13 TSPOAP1 TSPYL2 TTC23L TTC3 TTLL9 TUBA4A TUBA4B TUBA8 TULP2 TUT4 TWIST1 TXLNB UBE2Q1 UBE3A UBL3 UBXN2A UBXN7 UCN2 UCP3 UMODL1 UNC5CL USH2A USP34 USP54 USP6 USPL1 VAMP1 VAV3 VEGFA VGLL4 VHL VPREB3 VSIG1 VSTM5 VWA1 WASL WDFY4 WDR19 WEE1 WIPF3 WNT10A WNT11 WNT5A WNT6 WNT7B WTAP WWTR1 XK XKRX XPR1 XRN1 YEATS2 YPEL3 YTHDF3 YY1 YY1AP1 ZAP70 ZBTB10 ZBTB14 ZBTB26 ZBTB34 ZBTB40 ZBTB44 ZC2HC1C ZC3H11B ZC3H12A ZC3H12D ZC3HAV1L ZDBF2 ZDHHC23 ZEB1 ZFAND5 ZFP2 ZFP3 ZFP90 ZFTA ZFX ZFYVE1 ZFYVE19 ZFYVE27 ZFYVE28 ZGLP1 ZGRF1 ZKSCAN8 ZMYM5 ZMYND15 ZNF114 ZNF117 ZNF124 ZNF133 ZNF141 ZNF157 ZNF160 ZNF177 ZNF211 ZNF221 ZNF224 ZNF234 ZNF235 ZNF250 ZNF256 ZNF26 ZNF260 ZNF266 ZNF267 ZNF273 ZNF274 ZNF286A ZNF304 ZNF345 ZNF354B ZNF382 ZNF385A ZNF395 ZNF398 ZNF417 ZNF429 ZNF431 ZNF436 ZNF439 ZNF440 ZNF474 ZNF483 ZNF487 ZNF493 ZNF503 ZNF518B ZNF519 ZNF521 ZNF525 ZNF529 ZNF530 ZNF540 ZNF541 ZNF543 ZNF544 ZNF547 ZNF549 ZNF550 ZNF555 ZNF562 ZNF571 ZNF573 ZNF577 ZNF584 ZNF594 ZNF599 ZNF607 ZNF610 ZNF611 ZNF616 ZNF627 ZNF652 ZNF653 ZNF66 ZNF667 ZNF669 ZNF677 ZNF708 ZNF71 ZNF713 ZNF718 ZNF721 ZNF740 ZNF761 ZNF766 ZNF780B ZNF782 ZNF786 ZNF790 ZNF791 ZNF792 ZNF8 ZNF830 ZNF836 ZNF837 ZNF84 ZNF841 ZNF846 ZNF850 ZNF852 ZNF891 ZNF90 ZNF91 ZNRF1 ZP3 ZRANB1 ZSCAN12 ZSCAN2 ZSCAN20 ZSWIM3 ZYG11B
Column: 10565_2026_10251_MOESM8_ESM.xlsx-rMSC_Cluster_4-A2M

Genes (1608): ABCA4 ABCA6 ABCB10 ABCB5 ABCD2 ABCG1 ABCG2 ABCG5 ABHD16A ABHD4 ABHD5 ABI2 ABLIM1 ACACB ACADL ACADS ACADVL ACP2 ACP3 ACTA2 ACTG2 ACTL8 ACTN1 ACTR2 ACTR3 ACTRT3 ADAM21 ADAM23 ADAM33 ADAMTS12 ADAMTS17 ADAMTS2 ADAMTS7 ADAMTSL3 ADAT1 ADCY1 ADCY5 ADGRA2 ADGRD1 ADGRL2 ADM2 ADO ADPRH ADSL AFAP1 AFF3 AGTR1 AGTRAP AHDC1 AIMP2 AJUBA AKAP19 AKNA AKTIP ALDH1B1 ALDH1L2 ALDH9A1 ALG1 ALG12 ALG2 ALPK2 AMELX AMIGO2 AMOT AMPH AMZ1 ANGPTL1 ANGPTL4 ANK2 ANKRD1 ANKRD13C ANKRD7 ANKS3 ANO1 ANXA7 AP1AR AP2M1 AP3B2 AP4E1 AP5S1 APH1A APLF APOL1 APOL2 APOL6 APP AQP1 AQP3 ARAP2 ARHGAP1 ARHGAP26 ARHGAP31 ARHGEF16 ARHGEF2 ARHGEF25 ARHGEF4 ARHGEF5 ARIH2 ARK2C ARL4A ARL4D ARL6IP4 ARMCX2 ARNT2 ARPC5 ARSB ARTN ASAP3 ASB8 ASMT ASNS ASPA ASTN2 ATF5 ATF6 ATL3 ATP10A ATP10D ATP11B ATP1A2 ATP1B1 ATP1B2 ATP6V0D2 ATP8A2 ATP9A ATPSCKMT AUP1 AVIL AZIN1 B3GALNT1 B3GNT2 B4GALNT1 B4GALNT3 B4GALT1 B4GALT2 B4GALT6 BAAT BABAM2 BACE2 BAK1 BAP1 BBS5 BBS9 BCL2 BEND7 BHLHA15 BHMT BICD1 BLCAP BLOC1S3 BLTP3A BMP1 BMPR1A BMPR1B BOLA2 BORCS7 BRCA2 BRF2 BRINP1 BTBD10 BTBD18 BTF3L4 BTN3A1 BTN3A2 C10orf143 C11orf24 C15orf61 C17orf78 C19orf12 C19orf47 C1QL2 C1QTNF2 C1QTNF7 C1RL C1orf115 C1orf198 C1orf216 C22orf23 C2CD3 C2orf68 C5orf46 C6orf132 C6orf58 C8orf34 C9 C9orf50 CA13 CACHD1 CACNA1C CACNB4 CADM1 CADM3 CADPS CALCB CALCRL CALHM2 CALHM5 CALR CAMK1D CAP2 CARMIL1 CARS1 CASQ1 CBLB CBR4 CC2D2B CCDC116 CCDC121 CCDC144A CCDC152 CCDC154 CCDC171 CCDC200 CCDC3 CCDC54 CCDC68 CCDC80 CCDC85A CCDC89 CCDC97 CCL27 CCM2L CCN2 CCN5 CCND2 CCNY CCPG1 CCSER2 CCZ1 CCZ1B CD248 CD55 CD99L2 CDC42 CDC42BPA CDC42EP1 CDC50B CDH10 CDH11 CDH15 CDH2 CDK4 CDKN2A CDYL CEACAM19 CEBPB CEBPG CECR2 CEL CEP126 CEP78 CERCAM CFAP91 CFHR1 CFI CGNL1 CHAC1 CHAC2 CHM CHMP3 CHPF CHRD CHRM3 CHST12 CHST14 CHST15 CHST3 CHST8 CHSY3 CIMIP2B CKAP4 CKS1B CLASP2 CLCC1 CLCF1 CLCN4 CLCN5 CLCNKB CLDN23 CLEC12A CLHC1 CLIC3 CLIC4 CLIP1 CLN8 CLOCK CLTCL1 CMA1 CMKLR1 CMKLR2 CNGA3 CNN1 CNOT12 CNTN2 CNTNAP4 COBLL1 COCH COL11A1 COL12A1 COL15A1 COL16A1 COL1A1 COL1A2 COL21A1 COL6A6 COLEC11 COLGALT1 COMMD5 COP1 COPZ2 CORO2B COX10 CPA3 CPB1 CPEB1 CPT1A CPZ CRACDL CREB3L1 CREG1 CRELD2 CRLF1 CRPPA CRYM CSF1 CSMD2 CSRNP3 CSRP1 CST7 CSTA CTAGE8 CTIF CTNNA1 CTNS CTRL CTSD CTSH CTSK CXCL12 CXCL14 CYB561 CYB561D1 CYB5R1 CYCS CYP20A1 CYP2R1 CYP4V2 CYP7B1 CYREN CYRIB DAB2 DAB2IP DAPK3 DCBLD1 DCLK1 DCLK2 DCLRE1B DCUN1D3 DDIT3 DDR2 DDX49 DENND2A DENND2B DENND2C DEPTOR DES DESI2 DEUP1 DGKI DHRS3 DIP2B DIPK1A DIRAS1 DLG1 DLL1 DLX1 DLX3 DMD DMGDH DNAH14 DNAJC10 DNAJC12 DNASE2 DOC2B DOCK1 DOLPP1 DPAGT1 DPEP1 DPY19L4 DPYD DPYSL3 DRAM1 DRC11 DSC1 DSC3 DSCC1 DSE DSG2 DSG3 DSP DTD2 DTWD2 DTX1 DUSP14 DUSP2 DUSP22 DVL3 DYSF E2F6 EBAG9 EBF1 ECH1 ECRG4 EDA EEA1 EEIG1 EFCAB11 EFCAB14 EFEMP1 EFEMP2 EFHD1 EFNA5 EFNB1 EFR3A EGFL6 EGFLAM EGR2 EHD1 EIF2S2 EIF3J EIF4E3 EIF4EBP1 EIF5A2 ELAPOR2 ELAVL2 ELF4 ELFN1 ELN ELP6 EMCN EMG1 ENC1 ENG ENOX2 ENTPD7 EOGT EPDR1 EPGN EPM2A EPS8 EPS8L2 ERCC8 ERI3 ERICH2 ERN1 ESR1 ETFDH ETS1 EVA1A EVI2A EXOSC6 EXOSC8 EXTL1 FAABTP FABP4 FADD FAIM2 FAM133A FAM13B FAM149A FAM171A1 FAM185A FAM20A FAM240A FAM241A FAM78A FAM90A1 FAR1 FASTK FAT3 FBLIM1 FBLL1 FBN1 FBXL14 FBXL7 FBXO10 FBXO9 FBXW4 FDXACB1 FER FERMT2 FGF12 FGF14 FGF16 FGF21 FGFR1 FGFR2 FGFRL1 FGGY FGL2 FHAD1 FHL1 FHL3 FICD FIGN FILIP1L FKBP14 FKBP9 FKRP FLNA FLNC FLRT1 FMO1 FMO2 FMO4 FOSB FOXN3 FOXS1 FPR3 FRMD7 FRRS1 FRY FSBP FSIP1 FSTL1 FSTL3 FTCDNL1 FTSJ1 FYN FYRD1 FZD4 GABRR1 GADD45B GALNS GALNT10 GALNT12 GALNT13 GALNT14 GARIN1A GAS7 GASK1A GASK1B GATA6 GATM GBA1 GBP1 GCGR GCLC GCLM GCNT1 GDAP1L1 GDF10 GDF15 GDF6 GDPD5 GFI1 GFRA1 GGT5 GHR GIMAP2 GJA5 GJB2 GJD3 GLB1 GLI1 GLI2 GLIPR1 GLIPR2 GLIS2 GLRB GLT8D2 GMPPA GMPPB GNA14 GNAQ GNB4 GNS GOLGA6L10 GOLGA6L4 GOLGA8N GOLGA8O GOLGA8R GOLIM4 GOLM2 GOPC GOSR2 GOT1 GPC6 GPR107 GPR17 GPR18 GPR63 GPR78 GPRC5C GPT2 GPX8 GRAMD2B GRB10 GRHL1 GRHL3 GRID1 GRPEL2 GSAP GSDMC GSR GSTCD GTF3A GTPBP2 GUCY1A1 GUCY1A2 GUCY1B1 GUCY2C GYPE HACD1 HACD2 HARBI1 HAX1 HCK HCN3 HDAC6 HEATR3 HEATR4 HECW1 HEG1 HERC3 HERPUD1 HEY2 HEYL HGSNAT HHAT HHIPL1 HIC1 HINT2 HIPK4 HLCS HLX HMCN2 HMGB3 HMX3 HNMT HNRNPA0 HOMER2 HOOK2 HOPX HORMAD2 HOXA1 HOXA11 HOXB9 HOXC8 HOXD1 HOXD13 HRNR HS6ST1 HS6ST2 HSD17B10 HSD17B12 HSD17B4 HSPA12A HSPA5 HSPA9 HSPG2 HYI HYOU1 IARS1 IBTK ICA1 ICMT IDE IDUA IFI35 IFNLR1 IGDCC4 IGFBP4 IGFBP7 IGFBPL1 IGFN1 IGSF3 IL17C IL17D IL20RB IL21R IL22RA1 IL26 IL34 IMPG1 INHBB INHBE INSRR INSYN1 INSYN2A INTU IPO13 IQCE IQCJ-SCHIP1 IQSEC3 IRAG1 IRF1 IRX3 IRX6 ISG20L2 ISLR2 ISOC2 ITFG1 ITGA11 ITGAE ITGAV ITGB2 ITGB5 ITGBL1 ITIH5 ITPKC ITPR2 JAK2 JAKMIP3 JAZF1 JDP2 JHY JOSD1 JPH2 JPH3 KANSL3 KAT14 KAZALD1 KAZN KBTBD11 KBTBD8 KCNA1 KCNA4 KCNC4 KCND3 KCNG1 KCNH1 KCNJ12 KCNJ6 KCNK15 KCNMB1 KCNMB4 KCNT2 KCTD1 KCTD12 KCTD16 KCTD20 KCTD21 KCTD5 KHDRBS3 KIAA0040 KIAA0232 KIAA0319 KIAA0513 KIAA0825 KIDINS220 KIF21A KIF5B KIF6 KIF7 KL KLF13 KLF2 KLF4 KLF8 KLHDC7B KLHL18 KLHL32 KLHL4 KLHL42 KLHL5 KLK4 KLRF1 KRT14 KRT16 KRT17 KRT7 KRT75 L1TD1 LAMA2 LAMB2 LAMC1 LAMP3 LARGE1 LARP6 LARS1 LATS1 LCLAT1 LCNL1 LCT LDLRAD2 LECT2 LFNG LGMN LGR4 LHPP LHX4 LHX8 LIAT1 LILRB3 LIME1 LIMK1 LIMS2 LINGO1 LIPK LITAF LMBRD2 LMCD1 LMF1 LMO7 LOC102724560 LONP1 LOXL1 LOXL2 LPCAT3 LPGAT1 LRIG3 LRP11 LRP3 LRP5 LRP6 LRRC14B LRRC32 LRRC37A3 LRRC4C LRRN1 LRRN2 LSG1 LTC4S LURAP1L LZTS1 MAB21L3 MACC1 MAF MAGED4 MAGT1 MALRD1 MAMDC4 MAN1C1 MAOA MAPDA MAPRE3 MARCKS MARVELD3 MASP1 MATN3 MAZ MB21D2 MBOAT4 MCF2L MCM6 MCUR1 MDGA1 MDP1 MED20 MEGF6 MEIOB MEIS3 MESP2 METTL1 MFAP5 MFGE8 MFSD1 MGAT2 MGAT5B MICAL2 MICALL1 MICOS10 MID1 MIOX MIS12 MISP MKX MLYCD MME MMP16 MMP27 MMP28 MNDA MOCOS MORC4 MORN1 MOV10L1 MPZL1 MPZL3 MR1 MRAP2 MRAS MRC2 MRGPRF MRO MROH8 MSI1 MSRB3 MT-CO1 MT-CO3 MT-ND6 MTDH MTHFD1L MTHFD2 MTURN MUC6 MUL1 MVB12B MXRA7 MYCBP2 MYH10 MYH3 MYH9 MYL11 MYL9 MYO1G MYOM1 MYOM2 N4BP1 NAA60 NAALADL2 NAGK NAGLU NALCN NANOS3 NAP1L3 NARS1 NAV1 NBPF1 NCBP2L NCKAP5L NCOA7 NDST1 NDUFC2 NECTIN1 NEDD9 NEFL NEK1 NETO1 NEXN NFATC2 NFATC3 NFE2L1 NFKB1 NGEF NGRN NHLH1 NHLH2 NHLRC3 NHSL2 NHSL3 NIBAN1 NID2 NIPA2 NIPSNAP3A NKAIN2 NKX2-2 NKX2-5 NLGN4X NLRP3 NMI NNT NPAS1 NPAS2 NPAS3 NPAS4 NPIPA1 NPIPA5 NPIPA9 NR1I3 NR6A1 NRBF2 NRCAM NRG1 NRSN2 NSFL1C NSMAF NT5C2 NT5DC2 NTN4 NUAK1 NUPR1 NUTM1 OAF OLFML1 OMG OPCML OR2A7 OSBPL10 OSBPL11 OSBPL6 OSTM1 OSTN OTUD7A P2RX7 P3H4 PABIR1 PAFAH1B1 PALD1 PALLD PALM PAPLN PAPPA2 PARD3B PARM1 PARP15 PARPBP PARVA PAWR PAX1 PAXX PCDH1 PCDH7 PCDHA4 PCDHAC2 PCDHB10 PCDHB12 PCDHB13 PCDHB14 PCDHB15 PCDHB16 PCDHB4 PCDHB6 PCDHB7 PCDHB9 PCDHGA3 PCDHGC3 PCED1B PCK2 PCNX1 PCSK7 PCYT1A PDCD1LG2 PDE11A PDE1C PDE4DIP PDE5A PDE6A PDGFD PDGFRL PDIA3 PDIA5 PDLIM5 PDLIM7 PEA15 PEAK1 PEPD PFKFB2 PFN4 PGAP4 PGLS PHF14 PHGDH PHLDA3 PHLDB1 PHLDB2 PICK1 PIEZO2 PIGF PIGK PIGU PIGW PIGX PIK3C2B PIP4K2A PIP4K2C PIP5K1C PITX2 PKD1 PKD2 PKD2L2 PKDCC PKP1 PLA2G15 PLA2G2A PLAC9 PLAGL2 PLBD1 PLBD2 PLCE1 PLCL1 PLD3 PLEKHF1 PLEKHG2 PLEKHG6 PLIN4 PLK2 PLK5 PLN PLXDC1 PLXDC2 PLXNA1 PLXNA2 PLXNA4 PMS2 PNMA1 PNMA2 PNMA6A PNMA8B PNO1 PODN POGLUT3 POMGNT2 POMT2 PORCN POU3F2 PPARGC1B PPFIA1 PPFIA2 PPIC PPIL1 PPM1E PPM1M PPP1R12B PPP1R13L PPP1R15B PPP1R9A PPP2R2C PRKD1 PRKG1 PRMT2 PRMT2IP PRNP PROSER2 PRPH2 PRPS1 PRPSAP1 PRR18 PRR22 PRSS23 PSAT1 PSD4 PSKH1 PSMB10 PSMG1 PSPH PTCHD1 PTER PTGFRN PTGIR PTK7 PTP4A2 PTPN11 PTPN13 PTPN21 PTPN4 PTPRB PTPRD PTPRR PVR PXDC1 PXDN PYCR1 QRSL1 QTMAN RAB11FIP2 RAB23 RAB29 RAB30 RAB3GAP1 RAB3IL1 RABL2B RAD51B RALA RAP1GAP RAPGEF2 RAPH1 RARRES2 RASD2 RASEF RASGEF1B RASSF2 RASSF6 RBBP8 RBCK1 RBMS3 RBP4 RCBTB2 RCHY1 RCN1 RCOR3 RDH10 RETREG1 REX1BD RFLNB RFX2 RGCC RGPD6 RGS19 RHBDD3 RHNO1 RHOQ RIC8A RIMS4 RIOX1 RIPK4 RIPOR1 RMDN3 RNF139 RNF180 RNF185 RNF187 RNF25 RNF41 ROBO1 ROGDI ROR2 ROS1 RPH3AL RPN2 RPP25 RPS6KA6 RSPH10B2 RSU1 RTP4 RUNDC3B RUSC2 RWDD4 RXRA S100A11 SACK1E SAMD9L SBF1 SBSN SCMH1 SCN1A SCN2A SCN3B SCN9A SCPEP1 SCRG1 SCRN3 SCUBE1 SDC1 SDC2 SEC24D SEC63 SEL1L SEL1L3 SELENOP SEMA3C SENP7 SEPHS2 SEPTIN11 SERAC1 SERTAD2 SESN2 SFRP2 SFRP4 SFXN5 SGCG SGMS1 SGMS2 SGPL1 SH2D4A SH3BP4 SH3GL3 SH3PXD2A SH3RF3 SHMT2 SHROOM3 SIAH1 SIK1 SIL1 SIPA1L2 SIRPA SKIC8 SLC12A1 SLC16A4 SLC16A7 SLC16A9 SLC1A4 SLC1A5 SLC1A7 SLC22A15 SLC22A2 SLC24A2 SLC25A12 SLC25A20 SLC25A28 SLC25A34 SLC25A48 SLC25A51 SLC28A3 SLC2A12 SLC30A1 SLC30A4 SLC30A7 SLC33A2 SLC35A4 SLC35D1 SLC35F6 SLC36A1 SLC38A1 SLC38A10 SLC38A6 SLC38A7 SLC3A2 SLC41A2 SLC45A2 SLC46A3 SLC49A3 SLC4A2 SLC4A5 SLC51A SLC60A2 SLC66A2 SLC6A9 SLC71A2 SLC7A11 SLC7A5 SLC8B1 SLC9A1 SLC9A9 SLCO2B1 SLCO4C1 SLFN5 SLMAP SMAD3 SMARCAL1 SMG5 SMG6 SMG9 SMOC2 SMPD3 SMYD3 SNAI3 SNAPC5 SNTG2 SNX11 SNX18 SNX19 SNX24 SOHLH2 SORCS2 SOS2 SOSTDC1 SOWAHA SP140L SPATA18 SPATA22 SPATA4 SPATS2L SPCS3 SPDYE16 SPIDR SPIN3 SPIRE1 SPOP SPTA1 SPTAN1 SRBD1 SRFBP1 SRI SRP19 SRPRB SRRD SRRM3 ST3GAL1 ST3GAL2 ST6GALNAC2 ST6GALNAC5 STAB1 STAC STAC3 STC2 STIM1 STIMATE-MUSTN1 STK32A STK38 STK40 STOML1 STON2 STS STXBP5 SULF1 SUMF1 SUPT7L SUSD2 SUSD4 SVEP1 SYBU SYDE2 SYN2 SYN3 SYNC SYNE1 SYNJ2BP SYNM SYNPO2 SYT7 SYT8 TACC1 TAFA5 TAGLN TAT TBC1D12 TBC1D16 TBC1D2 TBC1D2B TBC1D3G TBX15 TCEA1 TCEAL5 TCF24 TCF7L2 TCN2 TCTA TEK TENM2 TENM3 TES TET3 TEX15 TEX261 TFIP11 THBS1 THBS2 THBS3 THBS4 THNSL2 THPO THY1 TIGD5 TIMP3 TINAGL1 TLCD2 TLCD3B TLE4 TLL2 TLNRD1 TLR3 TLR5 TM4SF20 TM7SF3 TMBIM4 TMCC1 TMED10 TMEFF1 TMEM115 TMEM119 TMEM126B TMEM132E TMEM138 TMEM147 TMEM150C TMEM168 TMEM169 TMEM17 TMEM175 TMEM198 TMEM230 TMEM237 TMEM250 TMEM267 TMEM268 TMEM43 TMEM47 TMEM59L TMEM74 TMEM9B TMPRSS5 TMTC2 TMUB2 TMX3 TNFRSF12A TNFRSF1A TNFRSF8 TNIK TNNC2 TNS1 TOMM40L TOR1AIP1 TOR1B TOR3A TP53I11 TP53RK TP53TG5 TPD52L1 TPH1 TPK1 TPM1 TPM4 TRABD2B TRAPPC10 TRAPPC3L TRDN TRIB3 TRIM32 TRIM39 TRIM6 TRIM61 TRIM67 TRPC6 TRPM7 TRPV4 TSC22D2 TSC22D3 TSEN15 TSHB TSLP TSPAN18 TSSK1B TSSK2 TTC13 TTC39B TTC4 TTC9 TTC9B TUBB2A TUBB2B TUBB6 TUBE1 TUFT1 TUSC1 TXNDC12 TXNRD3 TYRO3 TYW2 UBAC2 UBAP1 UBE2E2 UBE2QL1 UBR7 UBXN2B UCHL1 ULBP1 ULBP2 UNC5B UPK2 USP17L2 USP44 UST UTP15 UTS2 UTS2R VAPB VASN VCAN VEGFB VGLL3 VIP VLDLR VPS41 VPS8 VSTM2L WARS1 WDFY1 WDPCP WDR25 WDSUB1 WFIKKN2 WNK1 WNT10B WSB2 WTIP WWC3 WWOX WWP2 XBP1 XCL1 XPNPEP2 XPOT XXYLT1 XYLT1 YARS1 YWHAG YWHAH YY2 ZBED3 ZBTB47 ZBTB7B ZBTB8A ZCCHC24 ZCWPW1 ZCWPW2 ZDHHC5 ZEB2 ZFAND3 ZFP42 ZFP64 ZHX1 ZIC1 ZIC4 ZKSCAN5 ZMAT3 ZNF132 ZNF134 ZNF202 ZNF233 ZNF281 ZNF30 ZNF311 ZNF324B ZNF329 ZNF346 ZNF362 ZNF408 ZNF416 ZNF423 ZNF469 ZNF513 ZNF583 ZNF587B ZNF639 ZNF660 ZNF662 ZNF668 ZNF688 ZNF699 ZNF706 ZNF805 ZNF827 ZNG1B ZRANB3 ZSCAN25 ZXDA
Column: 10565_2026_10251_MOESM8_ESM.xlsx-rMSC_Cluster_5-AAGAB

Paper: PMC13719724 (part 2 of 5)
